Source: Rummagene, which extracts columns of genes from supplementary tables. Genes are given as human symbols even where the study used another organism, and not in the table's order.

Genes (6): C2, C3, C4A, C5, C6, C7
Column: 41598_2023_38862_MOESM1_ESM.pdf-0-C1
Caption: by recovering its photoacoustic spectrum from the last scan in CT26 tumours (Supplementary Fig. **S1**)  Supplementary Information

Paper: PMC10356828
